Paper: PMC9355945 (part 1 of 2)
Source: Rummagene, which extracts columns of genes from supplementary tables. Genes are given as human symbols even where the study used another organism, and not in the table's order.

Column: 41419_2022_5089_MOESM11_ESM.xlsx-Sheet1-Exclusive_proteins_sEVs-TC-Cx43
Caption: 5a and Tables S2, S3, 254 proteins were exclusively present in Cx43-sEVs (Tables S2, **S4**)  Table S4
Genes (208): AASDHPPT, ACAT2, ACO1, ACTA1, ACTBL2, ADAM10, ADSL, ALYREF, ANAPC4, AP2A2, API5, APOB, APOM, ARFGEF2, ARPC3, ASAH1, ATG7, ATP5F1A, ATP6V1H, B2M, B4GALT4, B4GALT5, BTF3, BYSL, C1QTNF3, C4A, C5, CACYBP, CAPNS1, CAPZA2, CARM1, CBR1, CCAR2, CDC23, CHI3L1, CHMP4B, CLSTN3, CMPK1, CNN2, CNOT1, COL7A1, COMP, COPB2, COPE, COTL1, CPSF1, CPSF7, CPVL, CTHRC1, CTSD, DCN, DCTN1, DCTN2, DDX39A, DHX36, DNAJB1, DTYMK, DUSP3, DYNC1LI1, EIF2B4, EIF3D, EIF3K, EIF3M, EIF4G2, EIF5, EIF5B, EIF6, ELAC2, ELP1, ELP3, EPB41L2, EPS8, ESD, EXOC4, EXT2, F5, FH, FXR1, GAA, GAPDHS, GNA11, GNG12, GNL1, GOLT1B, H2AC18, H3-3A, H3C15, HAPLN1, HAT1, HECTD3, HNRNPF, HPX, HSPA2, HSPA9, HSPD1, HYOU1, IDI1, IMPDH1, INHBA, ITIH3, KHDRBS1, KNTC1, KRT16, KRT6C, LAMA4, LAMB2, LANCL1, LGALS7, LOX, LRRC47, LUC7L, LYPLA1, MAN2B1, MAP2K2, MAPRE1, MDH1, MED1, MFAP4, MMP1, NAE1, NAP1L4, NCAPD2, NOTCH2, NPC2, NSUN2, NUDC, NUDT21, OGT, OXSR1, P3H1, P4HA2, PAFAH1B1, PARK7, PCYOX1, PFAS, PFKL, PGM1, PLEC, PLSCR1, PM20D2, POLR1B, PPA1, PPP1R7, PPP2R5D, PPP6C, PRDX4, PRKACA, PRSS1, PSMB4, PSMD10, PSMD5, PTTG1IP, PYGB, RAB1B, RAB34, RANBP9, RNMT, RNPEP, RPL23A, RPL26, RPS21, RPS28, RSU1, RTCA, RTN3, S100A9, SCARB2, SDHA, SEC22B, SEC23A, SERPINF2, SMARCA2, SNRPA1, SNRPB2, SNRPD2, SNU13, SNX2, SNX3, SPTAN1, SRP68, SRP72, SSB, ST13, STRN3, SYPL1, TBCB, THOP1, TIGAR, TMED10, TOM1, TRA2A, TSN, TSPAN4, TSPAN9, TUBA1C, TUBA3C, TUBB1, UBA52, UPP1, UROD, USP14, USP24, USP5, VAC14, VAMP3, VASP, VPS35, ZZEF1

Column: 41419_2022_5089_MOESM13_ESM.xlsx-Sheet2-Common_proteins_T_C
Caption: p53 is enriched more than 3 folds in sEVs-T/C-Cx43 (Fig. 5b, Tables S2, S3, **S6**)  Table S6
Genes (60): CAND1, CD9, CDK1, CDK4, COL12A1, COL18A1, COL1A1, COL4A2, COL6A1, COL6A2, COL6A3, FN1, GNAS, H1-0, H1-10, H1-2, H1-3, H1-5, H2AC21, H2AC6, H2AZ2, H2BC14, H3C1, H4C1, HSPA8, ILF2, ILF3, ITGA2, ITGA3, ITGAV, ITGB1, ITGB5, LDHA, LDHB, MMP2, MMP9, MVP, NCBP1, PARP1, PCNA, PRSS23, PSMC1, PSMC2, PSMC3, PSMC4, PSMC5, PSMC6, RBBP4, RBBP7, SERPINE1, SERPINE2, THBS1, TIMP1, TIMP2, TIMP3, TP53, VCL, VIM, XRCC5, XRCC6

Column: 41419_2022_5089_MOESM12_ESM.xlsx-Sheet1-Exclusive_proteins_sEVs-TC
Caption: Cx43-sEVs (Tables S2, S4) and 194 proteins exclusively present in control sEVs (Tables S2, **S5**)  Table S5
Genes (161): A1BG, ACTC1, AHCYL1, AKR1B1, ALCAM, ANO6, AP3D1, AQR, ARF6, ARHGDIA, ARL6IP1, ARPC1B, ARRDC1, ASNS, ATP6V1B2, ATP6V1C1, BANF1, BLMH, BLVRB, BROX, C1R, CA1, CD109, CD151, CD276, CD47, CD63, CD70, CDH13, CDH2, CEMIP, CHD4, CSNK2A3, CTPS1, DCBLD2, DDX27, DEK, DIAPH1, DIS3, DPP4, DPYSL3, EBI3, EFEMP1, ESYT1, F11R, F9, FAM120A, FLOT1, FLOT2, FSTL1, FTH1, GLIPR2, GNB4, GNS, GPC1, GSTO1, H1-10, H1-4, H2AC14, H2BC26, HDAC2, HEATR1, HMGA1, HNRNPUL2, HUWE1, IDH1, ITCH, ITGA5, KRT4, KRT6A, LARP4, LCN1, LOXL1, LPL, LRRC17, LTBP2, LUC7L3, MARCKS, MET, METTL1, MPZL1, MSH6, MVB12A, MYL6, MYO1B, NACA, NF1, NOC2L, NOC3L, NPTN, NRP1, NTN1, NUP43, OAT, OGA, PA2G4, PACSIN2, PACSIN3, PDCD10, PLAU, PLD3, PLP2, PLTP, PLXNB2, PODXL, POP1, PRIM2, PRPF40A, PTGFRN, PTPA, PTPRF, PUM3, RAB13, RAB14, RAB1A, RAD50, RANGAP1, RPA3, RPL26L1, RPL35A, RPL36, RPLP1, RPS27, RPS27A, RRP12, SCAF8, SCAMP3, SCAMP4, SEMA3B, SERPINA7, SERPINF1, SFRP1, SHROOM3, SLC12A7, SLC1A4, SLC2A14, SPOCK1, SPTBN1, SRI, SRPK1, SRPX2, SRRM1, SRSF7, SRSF8, STK26, STXBP3, SULF2, TGFB2, TOP2B, TPBG, TRAP1, TUBA1A, TUBG1, U2SURP, UBA3, UBE4B, UXS1, VPS4A, VPS53, WNT5A, XPOT

Column: 41419_2022_5089_MOESM17_ESM.xlsx-Sheet1-Proteins_exclusive_sEVs
Caption: S9 and 114 proteins exclusively present in control sEVs (Fig. 6a and Tables S7, **S10**)  Table S10
Genes (204): A2M, ACP2, ACTN1, AFM, AGT, AHNAK, AHSG, AKR1C1, ALB, ALCAM, ALDH16A1, ALDOA, ANPEP, ANTXR1, AP2B1, APOA1, APOA2, APOB, APOH, ARF1, ARG1, ATP1B3, ATP2B4, ATP6AP2, ATP6V1B2, BSG, C3, CAPZB, CAT, CAVIN1, CCT2, CCT3, CCT6A, CCT7, CCT8, CD68, CD82, CD9, CDSN, CFB, CFL1, COL6A1, COL6A2, COL8A1, COMP, COPG1, CORO1C, CPNE8, CSF1, CSTA, CTSB, CTSD, CTSG, CTSL, DCD, DEFA3, DSC1, DSG1, DSP, DYNC1H1, EEF2, EHD1, F2, F5, FABP5, FBN1, FGA, FGB, FGG, FLG, FLG2, FSCN1, FTH1, FTL, GGCT, GGT5, GJA1, GNG12, GNS, GSN, GSTM5, H1-2, H1-5, H2AC1, H2AZ2, H3C15, HGS, HGSNAT, HMGCS2, HP, HPX, HRNR, HSD17B4, HSP90AB1, HSPA1B, HSPA5, HSPD1, IFITM3, IGFBP2, IGLL5, IQGAP1, ISLR, ITGA11, ITGA5, ITGA7, ITGB5, JCHAIN, JUP, KNG1, KRT1, KRT10, KRT13, KRT14, KRT16, KRT17, KRT2, KRT4, KRT5, KRT6A, KRT6B, KRT77, KRT78, KRT80, KRT9, LAMP2, LDHA, LDHB, LGALS7, LTBP2, MARCKS, MME, MMP3, MRC2, MYOF, NBAS, NCSTN, NPC1, NPM1, NRP1, OGN, OMD, PDCD6IP, PDGFRB, PEBP1, PENK, PKP1, PLPP1, PLPP3, PRSS1, PRSS23, PSAP, PSMA2, PSMA3, PSMA4, PSMB1, PSMB3, PSMB5, PSMB7, PSMB8, PSMC1, PSMD1, PTGFRN, PTX3, PZP, RAP1B, RHOA, RNH1, S100A4, S100A8, SAA4, SDC4, SERINC1, SERPINA1, SERPINA3, SERPINB12, SERPINB3, SERPINF2, SGCD, SIDT2, SLC12A2, SLC16A3, SLC17A5, SLC1A4, SLC1A5, SLC39A14, SLC44A2, SMOC1, STAM, STOM, TF, THY1, TMEM106B, TMEM119, TNFAIP6, TPP1, TSPAN4, TTR, TXN, UBA52, UGP2, VCAN, VPS35, WARS1, YWHAE

Column: 41419_2022_5089_MOESM15_ESM.xlsx-Sheet1-Common_proteins
Caption: shared but differentially expressed due to the Cx43-enrichment (Fig. 6a and Tables S7 and **S8**)  Table S8
Genes (415): A2M, ABI3BP, ACAN, ACP2, ACTA1, ACTB, ACTG1, ACTN1, ACTN4, AEBP1, AFP, AGT, AHCY, AHNAK, AHSG, ALB, ALDOA, ALDOB, ANGPTL2, ANPEP, ANXA1, ANXA11, ANXA2, ANXA4, ANXA5, ANXA6, ANXA7, AP2A1, AP2B1, APOA1, APOA2, APOB, APOC3, APOE, ARG1, ASAH1, ASS1, ATP1A1, ATP1B3, ATP2B4, ATP5F1A, ATP5F1B, ATP5PO, ATP6V0D1, ATP6V1A, ATP6V1B2, ATP6V1E1, AZGP1, BGN, BHMT, BSG, C1QTNF3, C1R, C1S, C3, C4A, C9, CA1, CA2, CA3, CAT, CCT2, CCT3, CCT4, CCT7, CCT8, CD109, CD151, CD276, CD44, CD47, CD59, CD63, CD68, CD81, CD82, CD9, CDC42, CDH13, CEMIP, CFL1, CHI3L1, CHI3L2, CLTC, CLU, COL12A1, COL14A1, COL15A1, COL1A1, COL1A2, COL3A1, COL6A1, COL6A2, COL6A3, COL8A1, COMP, CP, CPQ, CPS1, CSPG4, CSTA, CTSA, CTSB, CTSD, CTSF, CTSL, CTSZ, CYBRD1, CYCS, DCD, DCN, DEFA3, DPP4, DPYSL2, DSC1, DSG1, DSP, EDIL3, EEF1G, EEF2, EFEMP1, EFEMP2, EHD1, EHD2, EIF4A1, EIF5A2, EMILIN1, ENO1, F2, FABP5, FAP, FBLN1, FBLN2, FBN1, FGA, FGB, FGG, FLG2, FLNA, FLOT1, FLOT2, FMOD, FN1, FSCN1, FSTL1, FTH1, FTL, GAPDH, GAS6, GC, GDI2, GJA1, GLUD2, GNAI2, GNAS, GNB1, GNS, GPC1, GPC6, GPI, GSN, GSTA5, GSTM5, GSTP1, H1-5, H2AC14, H2BC14, H3C15, H4C1, HAPLN1, HBA1, HBB, HBD, HBG1, HEXA, HEXB, HMGCS2, HP, HPX, HRNR, HSP90AA1, HSP90AB1, HSP90B1, HSPA1B, HSPA5, HSPA8, HSPB1, HSPD1, HSPE1, HSPG2, HTRA1, IGF2R, IGFBP3, IGFBP7, IGSF8, IQGAP1, ISLR, ITGA1, ITGA11, ITGA3, ITGA5, ITGAV, ITGB1, ITIH2, ITIH3, JUP, KNG1, KPLCE, KRT1, KRT10, KRT13, KRT14, KRT16, KRT17, KRT2, KRT4, KRT5, KRT6A, KRT6B, KRT77, KRT78, KRT9, LAMA4, LAMB1, LAMB2, LAMC1, LAMP1, LAMP2, LCN1, LDHA, LDHB, LGALS1, LGALS3, LGALS3BP, LMBRD1, LMNA, LOX, LOXL2, LOXL3, LRP1, LTBP2, LTF, LUM, LYZ, MAMDC2, MDH1, MDH2, MELTF, MFGE8, MMP1, MMP14, MMP2, MMP3, MRC2, MSN, MVP, MXRA5, MYADM, MYH9, MYO1C, MYOF, NCSTN, NID1, NID2, NME2, NPC1, NT5E, NUCLEOLIN, OGN, OLFML3, OMD, P4HB, PAPPA, PCOLCE, PCOLCE2, PDCD6IP, PDGFRB, PDIA3, PENK, PEPD, PFN1, PGAM1, PGK1, PHGDH, PKM, PLBD2, PLEC, PLOD1, PLPP1, PLPP3, PLS3, PLSCR3, PLTP, POSTN, PPIA, PPIB, PRDX1, PRDX2, PRDX4, PRDX5, PRDX6, PRELP, PRG4, PSAP, PSMA1, PSMA2, PSMA3, PSMA4, PSMA6, PSMA7, PSMB1, PSMB3, PSMB6, PTGFRN, PTTG1IP, PTX3, PXDN, PYGB, PZP, QSOX1, RAB10, RAB11B, RAB1B, RAB7A, RAC1, RAP1B, RECK, RNH1, RPL11, RPL14, RPL18, RPL4, RPL7, RPL7A, RPLP0, RPS10, RPS16, RPS2, RPS3, RPS3A, RPS4X, RPS5, RPS6, RPS8, RPSA, RTN4, S100A11, S100A8, S100A9, SCARB2, SCP2, SCPEP1, SDCBP, SELENBP1, SERINC1, SERPINA1, SERPINA3, SERPINB12, SERPINC1, SERPINE1, SERPINE2, SERPINF1, SERPING1, SERPINH1, SLC1A4, SLC1A5, SLC39A14, SLC3A2, SLC44A1, SLC4A1, SOD2, SOD3, SPARC, SPOCK1, SSC5D, STOM, TCP1, TF, TFRC, TG, TGFBI, THBS1, THBS2, THBS3, THY1, TIMP1, TIMP2, TKT, TLN1, TMBIM1, TMEM119, TNC, TNXB, TPI1, TSG101, TSPAN3, TSPAN4, TTR, TUBA1B, TUBB, TUBB4B, TXN, UGDH, UGP2, VAMP7, VAT1, VCAN, VCL, VCP, VIM, VPS35, VTN, WDR1, YWHAE, YWHAZ

Column: 41419_2022_5089_MOESM10_ESM.xlsx-Sheet1-Common_proteins
Caption: differentially expressed between sEVs with and without Cx43 enrichment (Fig. 5a and Tables S2, **S3**)  Table S3
Genes (731): A2M, AARS1, ABCE1, ABCF1, ACACA, ACLY, ACOT7, ACSL4, ACTB, ACTG1, ACTL6A, ACTN1, ACTN4, ACTR1A, ACTR2, ACTR3, AFP, AGRN, AHCY, AHSA1, AHSG, AIMP1, AIMP2, AKR7A2, ALB, ALDH16A1, ALDH7A1, ALDH9A1, ALDOA, ANXA1, ANXA11, ANXA2, ANXA4, ANXA5, ANXA6, ANXA7, AP1B1, AP1G1, AP2A1, AP2B1, AP2M1, AP3B1, APEH, APOA1, APOA2, APOE, APRT, ARCN1, ARF1, ARF4, ARHGEF2, ARPC4, ASS1, ATIC, ATP1A1, ATP1B1, ATP1B3, ATP2B1, ATP6AP2, BAG6, BCHE, BGN, BMP1, BSG, BUB3, BZW2, C1S, C3, CAD, CAND1, CAP1, CAPN2, CAPZB, CCDC80, CCN1, CCT2, CCT3, CCT4, CCT5, CCT6A, CCT7, CCT8, CD44, CD59, CD81, CD82, CD9, CDC42, CDCP1, CDK1, CDK4, CFL1, CLIC1, CLIC4, CLSTN1, CLTA, CLTC, CLU, CLUH, CNP, COL12A1, COL18A1, COL1A1, COL4A2, COL6A1, COL6A2, COL6A3, COLGALT1, COPA, COPB1, COPG1, CORO1C, CPA4, CPNE1, CPNE3, CRTAP, CS, CSDE1, CSE1L, CSPG4, CTNNA1, CTNNB1, CTNND1, CTSA, CTSC, CUL4B, CYFIP1, DAG1, DARS1, DDB1, DDX1, DDX17, DDX21, DDX39B, DDX3X, DDX47, DDX5, DDX6, DERA, DHX15, DHX16, DHX9, DKC1, DNAJA1, DNAJA2, DNAJB11, DNAJC13, DNAJC7, DNM2, DPYSL2, DRG1, DYNC1H1, ECPAS, EDIL3, EEF1A1, EEF1A2, EEF1D, EEF1E1, EEF1G, EEF2, EFTUD2, EHD1, EHD4, EIF2AK2, EIF2S1, EIF2S2, EIF2S3, EIF3A, EIF3B, EIF3C, EIF3E, EIF3F, EIF3H, EIF3I, EIF3L, EIF4A1, EIF4A2, EIF4A3, EIF4G1, EIF5A, ELAVL1, EMG1, ENO1, EPHA2, EPHB2, EPRS1, ETF1, EZR, F10, F2, FARSA, FARSB, FASN, FBL, FBLN1, FDPS, FKBP4, FLG2, FLII, FLNA, FLNB, FLNC, FN1, FSCN1, FTL, FUCA2, G3BP1, G6PD, GANAB, GAPDH, GART, GBA1, GCN1, GDI2, GFM1, GFPT1, GLA, GLB1, GLT8D1, GMPPA, GMPS, GNA13, GNAI2, GNAI3, GNAS, GNB1, GNB2, GNPNAT1, GPI, GPRC5A, GREM1, GRN, GSTP1, GYS1, H1-0, H1-2, H1-3, H1-5, H2AC21, H2AC6, H2AZ2, H2BC14, H3C1, H4C1, HBA1, HBB, HBD, HDLBP, HEXA, HEXB, HLA-A, HNRNPA1L2, HNRNPA2B1, HNRNPA3, HNRNPAB, HNRNPC, HNRNPD, HNRNPH1, HNRNPH3, HNRNPK, HNRNPL, HNRNPM, HNRNPR, HNRNPU, HNRNPUL1, HP, HP1BP3, HPRT1, HSP90AA1, HSP90AB1, HSP90B1, HSPA13, HSPA1B, HSPA4, HSPA5, HSPA8, HSPB1, HSPG2, HSPH1, HTRA1, IARS1, IGF2BP1, IGF2BP2, IGF2R, IGLL5, IGSF8, IL4I1, ILF2, ILF3, IMPDH2, INHBE, IPO11, IPO4, IPO5, IPO7, IPO9, IQGAP1, IST1, ITGA2, ITGA3, ITGAV, ITGB1, ITGB5, ITIH2, JUP, KARS1, KHSRP, KIF5B, KPLCE, KPNA2, KPNA4, KPNA6, KPNB1, KRT1, KRT10, KRT13, KRT14, KRT17, KRT18, KRT2, KRT5, KRT8, KRT9, L1CAM, LAMA1, LAMA5, LAMB1, LAMC1, LAMP1, LAMP2, LAP3, LARS1, LDHA, LDHB, LDLR, LGALS1, LGALS3, LGALS3BP, LIPA, LOXL2, LTF, LUC7L2, M6PR, MACROH2A1, MATN2, MATR3, MBTPS1, MCAM, MCM2, MCM3, MCM4, MCM5, MCM6, MCM7, MDK, MED23, MFGE8, MIF, MME, MMP2, MMP9, MMS19, MOB1A, MRE11, MSN, MTA2, MTHFD1, MTREX, MVP, MYADM, MYBBP1A, MYH9, MYL12A, MYO1C, MYOF, NAA15, NANS, NAP1L1, NARS1, NCBP1, NCKAP1, NCSTN, NEU1, NID1, NID2, NME2, NMT1, NOLC1, NONO, NOP2, NOP56, NOP58, NPEPPS, NPM1, NQO1, NRAS, NSF, NT5E, NUCLEOLIN, OLA1, PABPC1, PABPC4, PAFAH1B2, PAFAH1B3, PAICS, PARP1, PCBP1, PCBP2, PCNA, PCOLCE2, PDCD6, PDCD6IP, PDGFC, PDIA6, PDXK, PELP1, PF4, PFKP, PFN1, PGAM1, PGD, PGK1, PGLS, PHGDH, PI4K2A, PKM, PLOD1, PLOD2, PLS3, POLR2B, PPIA, PPIB, PPP1CA, PPP1CB, PPP2CA, PPP2R1A, PPP2R2A, PPT1, PRCP, PRDX1, PRDX2, PRDX6, PRKDC, PRMT1, PRMT5, PRNP, PROC, PROZ, PRPF19, PRPF8, PRPS1, PRSS23, PSAP, PSMA1, PSMA2, PSMA3, PSMA4, PSMA5, PSMA6, PSMA7, PSMB1, PSMB2, PSMB3, PSMB5, PSMB6, PSMB7, PSMB8, PSMC1, PSMC2, PSMC3, PSMC4, PSMC5, PSMC6, PSMD1, PSMD11, PSMD12, PSMD13, PSMD14, PSMD2, PSMD3, PSMD4, PSMD6, PSMD7, PSMD8, PSME1, PSME2, PSME3, PTBP1, PTK7, PTPN1, PTX3, PXDN, PYGL, PZP, QSOX1, RAB10, RAB11B, RAB2A, RAB5A, RAB5C, RAB7A, RAB8A, RAC1, RACK1, RALY, RAN, RAP1B, RAP2B, RARS1, RBBP4, RBBP7, RBM39, RBMX, RCC1, RCC2, RECQL, RHOC, RNH1, RPA1, RPA2, RPL10, RPL10A, RPL11, RPL12, RPL13, RPL13A, RPL14, RPL15, RPL17, RPL18, RPL18A, RPL19, RPL21, RPL22, RPL23, RPL24, RPL27, RPL27A, RPL28, RPL29, RPL3, RPL30, RPL32, RPL34, RPL35, RPL4, RPL5, RPL6, RPL7, RPL7A, RPL8, RPL9, RPLP0, RPLP2, RPS10, RPS11, RPS12, RPS13, RPS14, RPS15A, RPS16, RPS17, RPS18, RPS19, RPS2, RPS20, RPS23, RPS24, RPS25, RPS26, RPS3, RPS3A, RPS4X, RPS5, RPS6, RPS7, RPS8, RPS9, RPSA, RRM1, RSL1D1, RTCB, RTN4, RUVBL1, RUVBL2, S100A11, S100A8, SCFD1, SCPEP1, SDC1, SDC4, SDCBP, SEC16A, SERPINA1, SERPINC1, SERPINE1, SERPINE2, SF3A1, SF3A3, SF3B1, SF3B2, SF3B3, SFPQ, SHMT1, SHMT2, SLC16A1, SLC16A3, SLC1A5, SLC29A1, SLC2A1, SLC38A2, SLC39A14, SLC3A2, SLC44A1, SLC44A2, SLC7A5, SMARCA5, SMC2, SMC4, SMCHD1, SND1, SNRNP200, SNRNP70, SNRPA, SNRPD1, SNRPD3, SNRPN, SNX6, SPP2, SRM, SRP14, SRRT, SRSF1, SRSF3, SRSF6, SRSF9, SSRP1, STAT1, STAU1, STIP1, STOM, STRAP, SUPT16H, SYNCRIP, TAGLN2, TALDO1, TARDBP, TARS1, TBCD, TCOF1, TCP1, TEX10, TF, TFPI, TFRC, TGFBI, THBS1, THBS2, THBS3, THY1, TIMP1, TIMP2, TIMP3, TINAGL1, TKT, TLN1, TNC, TNPO1, TNPO3, TOMM34, TOP1, TOP2A, TOR1B, TP53, TPI1, TPP2, TRA2B, TRIM25, TRIM28, TSG101, TSKU, TSPAN3, TSPAN6, TTLL12, TTN, TTR, TUBA4A, TUBB, TUBB2A, TUBB3, TUBB4B, TUBB6, TUBGCP2, TUBGCP3, TUFM, U2AF1, U2AF2, UAP1, UBA1, UBA2, UBE2N, UBE2V1, UBE3C, UBR4, UCHL1, UGP2, UPF1, USP10, USP7, USP9X, VARS1, VAT1, VCL, VCP, VIM, VTN, WARS1, WDR1, XAB2, XPO1, XPO5, XPO7, XRCC5, XRCC6, YARS1, YBX1, YWHAB, YWHAE, YWHAG, YWHAQ, YWHAZ

Column: 41419_2022_5089_MOESM9_ESM.xlsx-Sheet1-Unnamed_0
Caption: were differentially expressed between sEVs with and without Cx43 enrichment (Fig. 5a and Tables **S2**)  Table S2
Genes (1408): A1BG, A2M, AARS1, AASDHPPT, ABCE1, ABCF1, ABCF2, ABCF3, ABI1, ACACA, ACADVL, ACAT2, ACLY, ACO1, ACOT7, ACSL4, ACTA1, ACTB, ACTBL2, ACTC1, ACTG1, ACTL6A, ACTN1, ACTN4, ACTR1A, ACTR2, ACTR3, ADAM10, ADH5, ADK, ADSL, AFP, AGRN, AHCY, AHCYL1, AHSA1, AHSG, AIMP1, AIMP2, AK1, AK2, AKR1B1, AKR7A2, ALB, ALCAM, ALDH16A1, ALDH1A3, ALDH7A1, ALDH9A1, ALDOA, ALYREF, ANAPC4, ANKFY1, ANO6, ANP32E, ANXA1, ANXA11, ANXA2, ANXA3, ANXA4, ANXA5, ANXA6, ANXA7, AP1B1, AP1G1, AP1M1, AP2A1, AP2A2, AP2B1, AP2M1, AP3B1, AP3D1, APCS, APEH, APEX1, API5, APOA1, APOA2, APOB, APOBEC3B, APOBEC3F, APOC3, APOE, APOM, APP, APRT, AQR, ARCN1, ARF1, ARF4, ARF6, ARFGEF2, ARHGAP1, ARHGDIA, ARHGEF2, ARL6IP1, ARL8B, ARMC8, ARPC1B, ARPC3, ARPC4, ARPC5L, ARRDC1, ASAH1, ASNS, ASS1, ATG7, ATIC, ATP1A1, ATP1B1, ATP1B3, ATP2B1, ATP5F1A, ATP5F1B, ATP6AP2, ATP6V1A, ATP6V1B2, ATP6V1C1, ATP6V1E1, ATP6V1H, B2M, B4GALT4, B4GALT5, BAG6, BANF1, BCAM, BCHE, BGN, BLMH, BLVRA, BLVRB, BMP1, BMP5, BRIX1, BROX, BSG, BTF3, BUB3, BYSL, BZW2, C1QTNF3, C1R, C1S, C3, C4A, C5, CA1, CACYBP, CAD, CALU, CAND1, CAP1, CAPG, CAPN2, CAPN7, CAPNS1, CAPZA1, CAPZA2, CAPZB, CARM1, CBR1, CCAR2, CCDC80, CCDC88C, CCN1, CCT2, CCT3, CCT4, CCT5, CCT6A, CCT7, CCT8, CD109, CD151, CD276, CD44, CD46, CD47, CD59, CD63, CD70, CD81, CD82, CD9, CDC23, CDC37, CDC42, CDC5L, CDCP1, CDH13, CDH2, CDK1, CDK2, CDK4, CEMIP, CFL1, CHD4, CHD5, CHI3L1, CHID1, CHMP2A, CHMP4B, CHST14, CLIC1, CLIC4, CLSTN1, CLSTN3, CLTA, CLTC, CLU, CLUH, CMPK1, CNDP2, CNN2, CNOT1, CNP, COL12A1, COL18A1, COL1A1, COL4A2, COL6A1, COL6A2, COL6A3, COL7A1, COLGALT1, COMP, COPA, COPB1, COPB2, COPE, COPG1, COPS2, COPS4, COPZ1, CORO1B, CORO1C, COTL1, CPA4, CPNE1, CPNE3, CPSF1, CPSF7, CPVL, CPZ, CRTAP, CS, CSDE1, CSE1L, CSNK2A3, CSPG4, CSTB, CSTF3, CTHRC1, CTNNA1, CTNNB1, CTNNBL1, CTNND1, CTPS1, CTSA, CTSB, CTSC, CTSD, CTSL, CTSV, CUL4A, CUL4B, CXCL12, CYCS, CYFIP1, DAG1, DAPL1, DARS1, DCBLD2, DCK, DCN, DCTN1, DCTN2, DCTN4, DDB1, DDX1, DDX17, DDX18, DDX21, DDX23, DDX27, DDX39A, DDX39B, DDX3X, DDX46, DDX47, DDX5, DDX54, DDX6, DEK, DERA, DHX15, DHX16, DHX36, DHX58, DHX8, DHX9, DIAPH1, DIP2B, DIS3, DKC1, DLST, DMBT1, DNAJA1, DNAJA2, DNAJB1, DNAJB11, DNAJB9, DNAJC13, DNAJC7, DNASE2, DNM2, DNMT1, DPP4, DPYSL2, DPYSL3, DRAP1, DRG1, DRG2, DTYMK, DUSP3, DYNC1H1, DYNC1LI1, EBI3, EBNA1BP2, ECPAS, EDIL3, EEF1A1, EEF1A2, EEF1B2, EEF1D, EEF1E1, EEF1G, EEF2, EFEMP1, EFL1, EFTUD2, EHD1, EHD2, EHD4, EIF2A, EIF2AK2, EIF2B4, EIF2S1, EIF2S2, EIF2S3, EIF3A, EIF3B, EIF3C, EIF3D, EIF3E, EIF3F, EIF3H, EIF3I, EIF3K, EIF3L, EIF3M, EIF4A1, EIF4A2, EIF4A3, EIF4E, EIF4G1, EIF4G2, EIF5, EIF5A, EIF5B, EIF6, ELAC2, ELAVL1, ELP1, ELP3, EMG1, ENO1, EPB41L2, EPHA2, EPHB2, EPRS1, EPS8, ERICH3, ERP44, ESD, ESYT1, ETF1, EXOC2, EXOC4, EXOSC4, EXOSC5, EXOSC9, EXT1, EXT2, EXTL2, EZR, F10, F11R, F2, F5, F9, FAM120A, FAM3C, FARSA, FARSB, FASN, FAU, FBL, FBLN1, FBXL20, FDPS, FEN1, FERMT2, FGB, FH, FKBP1A, FKBP4, FLG2, FLII, FLNA, FLNB, FLNC, FLOT1, FLOT2, FN1, FNTA, FSCN1, FSIP2, FSTL1, FSTL5, FTH1, FTL, FUCA1, FUCA2, FUS, FXR1, FZD2, G3BP1, G6PD, GAA, GANAB, GAPDH, GAPDHS, GART, GBA1, GC, GCN1, GDI2, GET3, GFM1, GFPT1, GFUS, GGH, GJA1, GLA, GLB1, GLIPR2, GLOD4, GLRX3, GLT8D1, GM2A, GMPPA, GMPPB, GMPS, GNA11, GNA13, GNAI2, GNAI3, GNAS, GNB1, GNB2, GNB4, GNG12, GNL1, GNPNAT1, GNS, GOLGA7, GOLT1B, GPC1, GPI, GPR107, GPRC5A, GREM1, GRN, GRWD1, GSK3B, GSN, GSTO1, GSTP1, GYS1, H1-0, H1-10, H1-2, H1-3, H1-4, H1-5, H2AC14, H2AC18, H2AC21, H2AC6, H2AZ2, H2BC14, H2BC26, H3-3A, H3C1, H3C15, H4C1, HAPLN1, HAPLN3, HAT1, HBA1, HBB, HBD, HDAC2, HDLBP, HEATR1, HECTD3, HEXA, HEXB, HLA-A, HLA-B, HLA-C, HMGA1, HMGB1, HNRNPA1L2, HNRNPA2B1, HNRNPA3, HNRNPAB, HNRNPC, HNRNPD, HNRNPDL, HNRNPF, HNRNPH1, HNRNPH3, HNRNPK, HNRNPL, HNRNPM, HNRNPR, HNRNPU, HNRNPUL1, HNRNPUL2, HP, HP1BP3, HPRT1, HPX, HSD17B10, HSP90AA1, HSP90AB1, HSP90B1, HSPA13, HSPA1B, HSPA2, HSPA4, HSPA5, HSPA8, HSPA9, HSPB1, HSPBP1, HSPD1, HSPG2, HSPH1, HTRA1, HUWE1, HYOU1, IARS1, IDH1, IDI1, IGF2BP1, IGF2BP2, IGF2R, IGFBP3, IGLL5, IGSF8, IL11, IL4I1, ILF2, ILF3, IMPA1, IMPDH1, IMPDH2, INHBA, INHBE, IPO11, IPO4, IPO5, IPO7, IPO9, IQGAP1, ISG15, IST1, ITCH, ITGA2, ITGA3, ITGA5, ITGAV, ITGB1, ITGB3, ITGB5, ITIH2, ITIH3, JUP, KARS1, KDM1A, KHDRBS1, KHSRP, KIF5B, KNG1, KNTC1, KPLCE, KPNA2, KPNA4, KPNA6, KPNB1, KRT1, KRT10, KRT13, KRT14, KRT16, KRT17, KRT18, KRT4, KRT5, KRT6A, KRT6C, KRT8, KRT9, L1CAM, LAMA1, LAMA4, LAMA5, LAMB1, LAMB2, LAMC1, LAMP1, LAMP2, LAMTOR1, LANCL1, LAP3, LARP4, LARS1, LCN1, LDHA, LDHB, LDLR, LGALS1, LGALS3, LGALS3BP, LGALS7, LIPA, LLGL1, LMNA, LONP1, LOX, LOXL1, LOXL2, LPL, LRP10, LRRC17, LRRC47, LSR, LTBP2, LTF, LUC7L, LUC7L2, LUC7L3, LUM, LYAR, LYPLA1, M6PR, MACROH2A1, MAGED2, MAN2B1, MANBA, MAP2K2, MAPK1, MAPK3, MAPRE1, MARCKS, MATN2, MATR3, MBTPS1, MCAM, MCM2, MCM3, MCM4, MCM5, MCM6, MCM7, MDH1, MDH2, MDK, MED1, MED23, MELTF, MET, METAP2, METTL1, MFAP4, MFGE8, MGAT2, MIF, MINK1, MME, MMP1, MMP14, MMP2, MMP9, MMS19, MOB1A, MOV10, MPST, MPZL1, MRE11, MSH2, MSH6, MSN, MTA2, MTAP, MTHFD1, MTOR, MTREX, MVB12A, MVD, MVP, MYADM, MYBBP1A, MYH10, MYH9, MYL12A, MYL6, MYL6B, MYO1B, MYO1C, MYOF, NAA10, NAA15, NACA, NAE1, NAGK, NAMPT, NANS, NAP1L1, NAP1L4, NARS1, NAV3, NCAPD2, NCAPG, NCAPH, NCBP1, NCKAP1, NCSTN, NECTIN2, NEMF, NEU1, NF1, NHP2, NIBAN2, NID1, NID2, NIP7, NME2, NMT1, NOC2L, NOC3L, NOLC1, NONO, NOP2, NOP56, NOP58, NOTCH2, NPC1, NPC2, NPEPPS, NPM1, NPTN, NQO1, NRAS, NRP1, NSF, NSUN2, NT5DC1, NT5E, NTN1, NUCLEOLIN, NUDC, NUDT21, NUP205, NUP43, NUP93, NXPE4, OAT, OGA, OGT, OLA1, OPA1, ORM1, OSGEP, OTUB1, OXSR1, P3H1, P4HA1, P4HA2, PA2G4, PAAF1, PABPC1, PABPC4, PABPN1, PACRG, PACSIN2, PACSIN3, PAFAH1B1, PAFAH1B2, PAFAH1B3, PAICS, PARK7, PARP1, PARP4, PCBP1, PCBP2, PCMT1, PCNA, PCOLCE, PCOLCE2, PCYOX1, PDCD10, PDCD6, PDCD6IP, PDCL3, PDGFC, PDGFRB, PDIA3, PDIA6, PDLIM7, PDXK, PEF1, PELP1, PEPD, PES1, PF4, PFAS, PFKL, PFKP, PFN1, PFN2, PGAM1, PGD, PGK1, PGLS, PGM1, PHGDH, PI4K2A, PIK3C2A, PKM, PLAU, PLAUR, PLD3, PLEC, PLOD1, PLOD2, PLP2, PLS3, PLSCR1, PLTP, PLXNB2, PM20D2, PODXL, POLR1B, POLR1C, POLR2B, POP1, PPA1, PPFIA3, PPIA, PPIB, PPME1, PPP1CA, PPP1CB, PPP1CC, PPP1R7, PPP2CA, PPP2R1A, PPP2R2A, PPP2R5D, PPP6C, PPT1, PRCP, PRDX1, PRDX2, PRDX4, PRDX6, PRIM2, PRKACA, PRKAR2A, PRKDC, PRMT1, PRMT5, PRNP, PROC, PROCR, PROS1, PROZ, PRPF19, PRPF4, PRPF40A, PRPF6, PRPF8, PRPS1, PRPSAP1, PRSS1, PRSS2, PRSS23, PSAP, PSMA1, PSMA2, PSMA3, PSMA4, PSMA5, PSMA6, PSMA7, PSMB1, PSMB2, PSMB3, PSMB4, PSMB5, PSMB6, PSMB7, PSMB8, PSMB9, PSMC1, PSMC2, PSMC3, PSMC4, PSMC5, PSMC6, PSMD1, PSMD10, PSMD11, PSMD12, PSMD13, PSMD14, PSMD2, PSMD3, PSMD4, PSMD5, PSMD6, PSMD7, PSMD8, PSME1, PSME2, PSME3, PSMG1, PSMG2, PTBP1, PTGES3, PTGFRN, PTK7, PTPA, PTPN1, PTPRF, PTTG1IP, PTX3, PUF60, PUM3, PURA, PWP1, PXDN, PYGB, PYGL, PZP, QSOX1, RAB10, RAB11B, RAB13, RAB14, RAB1A, RAB1B, RAB21, RAB2A, RAB32, RAB34, RAB5A, RAB5C, RAB7A, RAB8A, RAB8B, RAC1, RACK1, RAD50, RALY, RAN, RANBP9, RANGAP1, RAP1B, RAP2B, RARS1, RBBP4, RBBP7, RBM25, RBM28, RBM39, RBMX, RCC1, RCC2, RECQL, RFC4, RFTN1, RHOC, RHOG, RNF213, RNH1, RNMT, RNPEP, RP2, RPA1, RPA2, RPA3, RPL10, RPL10A, RPL11, RPL12, RPL13, RPL13A, RPL14, RPL15, RPL17, RPL18, RPL18A, RPL19, RPL21, RPL22, RPL23, RPL23A, RPL24, RPL26, RPL26L1, RPL27, RPL27A, RPL28, RPL29, RPL3, RPL30, RPL32, RPL34, RPL35, RPL35A, RPL36, RPL36AL, RPL4, RPL5, RPL6, RPL7, RPL7A, RPL8, RPL9, RPLP0, RPLP1, RPLP2, RPP30, RPS10, RPS11, RPS12, RPS13, RPS14, RPS15A, RPS16, RPS17, RPS18, RPS19, RPS2, RPS20, RPS21, RPS23, RPS24, RPS25, RPS26, RPS27, RPS27A, RPS28, RPS29, RPS3, RPS3A, RPS4X, RPS5, RPS6, RPS6KA3, RPS7, RPS8, RPS9, RPSA, RRAD, RRM1, RRP12, RRP9, RRS1, RSL1D1, RSU1, RTCA, RTCB, RTN3, RTN4, RTRAF, RUVBL1, RUVBL2, S100A11, S100A7, S100A8, S100A9, SAA4, SAMHD1, SAR1B, SCAF8, SCAMP3, SCAMP4, SCARB1, SCARB2, SCFD1, SCPEP1, SDC1, SDC4, SDCBP, SDHA, SEC13, SEC16A, SEC22B, SEC23A, SEMA3B, SEPTIN10, SEPTIN7, SEPTIN9, SERPINA1, SERPINA10, SERPINA7, SERPINB6, SERPINB7, SERPINC1, SERPINE1, SERPINE2, SERPINF1, SERPINF2, SET, SF3A1, SF3A3, SF3B1, SF3B2, SF3B3, SF3B4, SFPQ, SFRP1, SHMT1, SHMT2, SHROOM3, SKIC2, SKIC3, SKIC8, SLC12A7, SLC16A1, SLC16A3, SLC1A4, SLC1A5, SLC29A1, SLC2A1, SLC2A14, SLC38A1, SLC38A2, SLC39A14, SLC3A2, SLC44A1, SLC44A2, SLC49A4, SLC4A7, SLC7A5, SLIT2, SMARCA2, SMARCA4, SMARCA5, SMC2, SMC4, SMCHD1, SMCO2, SNAP91, SND1, SNRNP200, SNRNP40, SNRNP70, SNRPA, SNRPA1, SNRPB2, SNRPD1, SNRPD2, SNRPD3, SNRPE, SNRPN, SNU13, SNX12, SNX2, SNX3, SNX6, SPARC, SPOCK1, SPP2, SPTAN1, SPTBN1, SRGAP2, SRGN, SRI, SRM, SRP14, SRP54, SRP68, SRP72, SRPK1, SRPX2, SRRM1, SRRT, SRSF1, SRSF10, SRSF11, SRSF3, SRSF6, SRSF7, SRSF8, SRSF9, SSB, SSRP1, ST13, STAT1, STAU1, STIM2, STIP1, STK24, STK26, STOM, STRAP, STRN3, STX3, STXBP3, SUB1, SULF2, SUPT16H, SUPT5H, SYNCRIP, SYNGR2, SYPL1, TAGLN2, TALDO1, TARDBP, TARS1, TBC1D15, TBCB, TBCD, TCOF1, TCP1, TECRL, TEX10, TF, TFPI, TFRC, TGFB2, TGFBI, THADA, THBS1, THBS2, THBS3, THOC2, THOC6, THOP1, THRAP3, THSD4, THY1, TIGAR, TIMP1, TIMP2, TIMP3, TINAGL1, TKT, TLN1, TM9SF2, TMED10, TMEM123, TNC, TNPO1, TNPO3, TOM1, TOMM34, TOP1, TOP2A, TOP2B, TOR1B, TP53, TP53RK, TPBG, TPI1, TPP1, TPP2, TRA2A, TRA2B, TRAP1, TRIM25, TRIM28, TRIP13, TRMT1, TRMT6, TSG101, TSKU, TSLIG3A, TSN, TSNAX, TSPAN14, TSPAN3, TSPAN4, TSPAN6, TSPAN9, TSR1, TTLL12, TTN, TTR, TTYH3, TUBA1A, TUBA1B, TUBA1C, TUBA3C, TUBA4A, TUBB, TUBB1, TUBB2A, TUBB2B, TUBB3, TUBB4B, TUBB6, TUBG1, TUBGCP2, TUBGCP3, TUFM, TWF1, TXN, U2AF1, U2AF2, U2SURP, UAP1, UBA1, UBA2, UBA3, UBA52, UBAC2, UBE2C, UBE2D2, UBE2D3, UBE2K, UBE2L3, UBE2N, UBE2V1, UBE3C, UBE4B, UBR4, UCHL1, UGP2, UMPS, UNC45A, UPF1, UPP1, UROD, USP10, USP11, USP14, USP24, USP5, USP7, USP9X, UXS1, VAC14, VAMP3, VARS1, VASP, VAT1, VCL, VCP, VIM, VPS35, VPS4A, VPS53, VTN, WARS1, WDR1, WDR11, WDR18, WDR26, WDR33, WDR77, WDR82, WNT5A, XAB2, XPNPEP1, XPO1, XPO5, XPO7, XPOT, XRCC5, XRCC6, YARS1, YBX1, YKT6, YWHAB, YWHAE, YWHAG, YWHAQ, YWHAZ, ZW10, ZZEF1
